Source: Rummagene, which extracts columns of genes from supplementary tables. Genes are given as human symbols even where the study used another organism, and not in the table's order.

Genes (355): BAIAP3, EXOC3L1, KAT5, PYROXD1, PHOX2A, GNG13, RITA1, DVL2, ITPRIPL1, PHAF1, TIMM8B, SPRING1, RBPJL, WDR73, C12orf43, PLSCR3, KLC3, ATP4B, BPIFB4, SLC16A5, SLC25A22, TCAP, RECQL, ATP6V0D1, PRR14, SLC39A11, KCNH6, DLEC1, ENKUR, MYO1G, MILR1, COG4, AP1G1, ACRBP, MTA2, ARHGAP22, TDP1, RPL30, COG1, GIP, DRC7, UCP2, VIL1, STK16, HBM, ZDHHC1, BLZF1, MRPL54, SPCS3, RAD9A, CLCN7, CLDN22, PTPRN, TMEM109, RPGRIP1, FBXO43, KCNN1, RAB17, CCDC142, CC2D1B, ECH1, ADGRL4, CREG1, ZCCHC24, HOMEZ, NUP98, C9, SDR42E2, KCNK4, CSF1R, RUSF1, TMEM219, CIMIP2C, MED9, SEC23IP, TLR1, VPS13B, DEGS1, NCAPD2, NCOA6, OXTR, CHRNG, TRIM65, APOA1, CALHM2, TMEM63A, ANXA9, TMIGD2, SLC66A2, WDR54, GDF10, RNF139, ZNRD2, PIP4K2B, CCDC62, ZNF598, DCAF7, COQ9, MYRF, PCSK7, SEMA5A, TSSK6, PAQR4, DDX54, STK32C, PABPN1L, RPA1, APRT, LCA5L, MIEN1, TRAF3IP3, ISCA2, COPS7B, PLLP, ARHGAP1, PIGU, RABEP2, IFNLR1, GRTP1, IL4, CTBP2, DDX46, LIMK2, MCRIP2, MEIOB, ALKBH3, RBL2, HADH, ODF2L, P3H4, CACTIN, COQ10B, P3H3, OSGEP, HBQ1, SMC6, NOL3, DHCR7, NKIRAS2, NDUFA13, CDC42SE1, CFAP52, CHPF, SNRPA, FAM89B, OTOF, C2orf15, HIRA, CLIP3, RHPN2, GPR152, MR1, SF3B3, DUSP15, CABIN1, RNF166, SLC12A3, DUSP16, CD27, ADAT3, GPR162, HERC5, ATP10D, ATP1A2, SLC5A3, WDR24, RARA, IL17C, TBC1D10C, ATP6V1C2, TPCN1, ATG3, MFGE8, CCNF, GNAZ, MRPL28, MRPL51, DCST1, PTGES3L, XPA, GTPBP8, OBSL1, NDUFS8, HMGCL, KLHL30, PREPL, SHROOM1, URB2, AUP1, CDK2AP2, ZNF396, WWP1, NEIL1, TMEM198, RRAGA, CCT7, CABP4, THOC6, MORN4, ZMPSTE24, OSGIN1, SRSF4, MED24, RBP4, DCUN1D2, HSPA4L, GAPDH, CNPPD1, RFC2, ABCG2, DNAJC9, L3MBTL2, EMILIN1, BRD9, SEMA6B, KCNK7, ODAD4, BIRC5, MRPL38, FLII, PCID2, KIF19, SCRN3, LRRC36, FXYD1, NPB, SENP7, SZT2, SMARCA5, MLST8, TERF1, CARNS1, KRT84, KIFC3, IFT122, SLC20A2, PCNX3, ELMO3, SNAI3, ART1, LLGL1, GTF2H3, FILIP1L, EFHD1, TEDC2, GNB3, GP2, IGFBP3, OTOP3, CISD3, RCCD1, CYBA, DOK4, MATK, PNMT, KCNK16, CCDC59, FABP6, HTRA4, BAD, MPV17L2, ILK, FKBP10, POPDC2, RALA, SLCO1A2, AMFR, ALDH3A2, PLPP5, HPCAL1, NHERF1, DPEP1, CIC, GRAMD1C, KHNYN, RBM17, MAT2A, MRPL21, C1orf74, PRKAA1, GTPBP3, SF3B6, UQCRC2, GRIP1, PEX12, TAPBPL, XPOT, ADCY9, SLC36A1, TJP3, TASP1, DEAF1, ZSCAN30, BCL7B, GOLGA5, SPSB2, MOGS, ACOT11, C2orf78, GPSM2, SSRP1, ZDHHC4, ATPSCKMT, FMNL3, PTX4, GPX3, EBNA1BP2, LAT, PLCD3, PGAP6, PRR15L, CCN1, MPHOSPH8, LPAR5, ALKBH7, USH1G, AGBL2, DENND4C, RANGRF, TMCO4, TPI1, HHIPL2, E2F4, NMRAL1, CD4, PGAP2, NDUFC2, AFF4, DUSP3, ODR4, MEGF8, RABEPK, GNAL, CFAP65, MINDY1, UBIAD1, OTOP2, SELENOP, LETM2, NUBP2, TTC31, ALMS1, SECISBP2, PLEKHA2, AFMID, WFIKKN1, PTPMT1, GPR137B, ADGRG3, TBX6, CFAP96, SCP2, CIMAP2, RAB5C, ZDHHC24
Column: pone.0263035.s001.xlsx-iHS-Unnamed_9
Caption: in XP-EHH, 3650 genes in iHS, and 2949 genes in the ZHp statistical analysis (**S1 File**)  Different tabs provided the statistical analysis result from iHS, XP-EHH, and ZGp score with differentially expressed genes with p.adj ≤ 0.05.(XLSX)  Click here for additional data file

Genes (28): DQX1, DRC10, PSPN, BRICD5, CFAP70, ARHGDIA, RPUSD1, MATCAP1, GPR152, SDHD, STARD3, APBA3, MIA3, ZNRD2, SGSM2, SPSB2, SLC39A5, SYNGR3, CD151, TPCN1, SPEM2, USP5, C1orf74, OBSL1, JMJD8, WBP1, GATAD2A, CDT1
Column: pone.0263035.s001.xlsx-iHS-Unnamed_10

Genes (838): SUCLA2, RAB28, ALG14, MDH2, ABTB3, MOCOS, NIPAL2, CDH12, SMURF1, GRXCR1, NCLN, RPL27A, CHST9, ZBTB44, PTPRF, CNTD1, STPG2, POLM, BRAP, TFCP2L1, AFG3L2, HTR7, MAP2, TAF3, CRY2, NEU2, RRM2B, CCDC152, PLB1, CUBN, KCNA4, CSN1S1, PIKFYVE, PNKD, EXT2, CPXM2, CELF4, RAPGEF4, F10, DPP10, VPS13B, LRRC69, TRPM8, CENPF, WDR43, ANKRD11, CAMK2B, KLHL30, MAPRE2, MAT2B, UCP2, PID1, ANKFN1, TTC17, TGM6, PCDH15, CORIN, HNF4A, PRKG2, MBOAT2, DNAJB13, GRID1, HSD17B4, PDE6D, C11orf71, MROH2A, RBMS3, EPHA5, REXO1, STK32C, WIF1, ARHGAP22, NKX6-1, DMBX1, CAMK1G, SH3GLB1, SLC39A13, ATG13, SAP30L, SDR42E1, ARL4C, CFAP57, DIS3L2, EPHX2, DNPEP, GJB5, BZW2, SLC4A4, MRPS23, FNDC3B, OSBP2, CTNNA2, TMC2, ODF2L, KNTC1, MOB3A, PPM1G, XPR1, RHBDD1, RCBTB2, CFAP46, SYNJ2, CHST11, CHMP1A, KCNK1, SPP2, SYT13, ATPAF1, GNPAT, SHANK2, ARHGEF17, TBK1, DIRAS1, ORAI2, AGAP1, MARK1, DLGAP1, UBOX5, FGGY, DNAH9, GLRA3, ITIH1, PTPN21, IDH3A, C1orf198, MS4A1, DSC1, SLC43A1, HRH4, DDB2, CLMP, UBASH3B, BRINP1, TPO, TMEM109, GABRG1, NDUFA10, CTNNA3, LRCH1, DOK5, PTPRM, RRM1, DCLK1, C17orf58, RASGEF1A, KLHL3, FOXE3, TMEM38B, DDIT4L, HMCN1, PTPN14, DLGAP4, TGM2, TNKS, CTNND2, SCMH1, ESRRB, SACK1A, ALLC, TMPRSS11D, EDN2, GPC5, PMS2, CD34, ARHGEF4, SLC44A3, APCDD1, NBAS, CDH10, OGDH, FADD, KIF2C, TRAPPC8, AVPR1B, ARL3, FHOD3, SERAC1, SP110, PRDM11, ATP10D, CHRNG, CCSER1, NIM1K, TRIM66, PLCE1, PLPP4, RTKN, CBLB, BPIFA1, DGKZ, FRMD4A, CCDC175, ANKRD10, TFDP1, ZBTB14, FOSL2, DCDC1, AGT, PTPRT, STYXL1, SPRTN, LAMP1, PRKCE, MYT1L, CKAP5, FGFR2, GAB2, ABHD12, NAPG, ASTN2, TTC39C, CHD6, CFAP221, TMPRSS11A, GCKR, ITM2B, GABBR2, LGR4, ADAMTS3, AQP4, RIN2, GNAL, CREB3L3, ATP5F1C, KCTD16, DDX59, HHAT, RHOBTB3, UBA6, SAG, SERPINH1, VAMP4, NCALD, TMPRSS6, CD82, PAAF1, KCNK2, TP53RK, PTPRJ, PARD3B, UBE3A, LIMCH1, DISC1, PAX6, TNFSF13B, OR4B1, RASGEF1B, GRIA1, GRHL2, PXDN, ANKS6, MINDY3, SLC5A12, WHRN, BCAS3, MKNK2, SRGAP1, CARS1, DLG2, PHYKPL, SLC18A1, MKNK1, WDFY3, PGCKA1, LAMA1, ZFP64, CYP27C1, SSC4D, FAM13C, GALNT10, CFAP65, HYI, TTR, MTUS2, ZW10, COMMD10, LIX1, LARGE2, TACO1, LAMB3, USP43, MYO7B, ACSS3, CEP192, TBC1D2, BAIAP2L1, EGFLAM, PTER, PLPPR1, FCHSD2, GH1, NACAD, MSI2, BLVRA, SOX30, TP53I11, ARHGAP21, NAT8, PPIC, FAT3, KIAA1549L, ACSL1, TXNRD1, HS6ST1, SIPA1L2, SRXN1, TUT4, DAW1, DNAJC24, EMCN, WDR11, MPPED2, GDF2, ACBD7, MTTP, DDX55, DMXL1, SEMA3D, NIFK, SLC35C1, ST3GAL1, GDF10, STX8, RAB20, PIBF1, HCK, CAPN10, PPM1H, L3MBTL4, MATN2, TSPAN18, TARS1, SYT17, PHACTR3, DSG1, ADAMTS17, SOX1, NAP1L4, EPHA4, ANTXR2, RBFOX2, ATP10B, COL27A1, CIMIP4, ARRB1, PLA2R1, SLC12A2, STIM1, LGALS12, UQCRC2, PTPN13, RNF11, CDH2, BBOX1, LDLRAD3, PROM1, TLL1, SCARA3, SLC16A14, PRELID2, ROR1, HTR4, SLC44A1, MYCL, GALNT14, ADGRG6, SDC2, LRMDA, COX6A2, CD79B, SLK, SULF2, COL4A2, HECW1, RRP15, NELL1, BICC1, INPP1, STIL, ABCA13, COLGALT2, GALC, UBR5, PDE2A, PRKN, EYA2, PRR16, SLC1A2, RALB, CAP1, CSN2, PYGB, SNX7, AADAT, TECRL, FBXO7, TRABD2B, ZNF536, GSG1L, COL26A1, C12orf56, TBC1D9B, MLXIPL, LIN7A, ASXL2, CASP3, SRFBP1, VTI1A, TMEM63C, MBNL2, TTC31, TPD52, TRAF6, ART5, SRRM3, OLFM4, ADAMTS2, CNTNAP2, SGCG, BIN1, FGF4, SLFNL1, VSNL1, DSN1, CHST1, ZMYND12, METTL15, ARAP1, B4GALT6, SNX30, B3GNT7, SULT1B1, KIAA1328, TENM4, VPS13D, MFAP3, NOL4L, NEK4, P2RY6, XKR5, INPP5A, PPIH, RSPO4, TANC2, ULK4, GNG7, PRPF19, SNCA, FAT2, CAB39, KIDINS220, HIVEP3, KIF20A, NAXD, DOCK5, LARP1, ZNF408, ATCAY, NHEJ1, ITPR1, ATP10A, COG2, PTPRS, CSMD1, GLT1D1, PRR5L, EBF4, TMEM177, LIN7C, WBP1L, BPIFB3, TNFRSF8, GALNT9, YIPF5, MTCL1, MCTP1, DPYD, DSG2, DSG3, AGBL2, MYO16, HECTD3, REEP3, ALMS1, NBEA, AATF, TOGARAM2, RNF169, NUP98, CNNM2, TRAPPC12, SPTLC1, NCBP1, HAUS6, ZNF831, NALF1, FSTL4, BMP7, DPYSL5, CORO2A, ADPRHL1, SPI1, TM4SF20, COL4A4, FAM167A, CALN1, BAG3, ITPR2, PPP6R3, SZT2, CHSY3, JAKMIP2, PHC2, ATG16L1, CTPS1, KIF14, SS18, RBBP9, ZSWIM5, COL5A1, MCPH1, ITIH5, FAM114A2, STK4, KCNQ3, MEIG1, POLQ, G0S2, NHSL1, STK33, TYMS, ARHGAP28, ARHGEF7, SORCS3, MCM10, F2, SEC24A, CDNF, ACBD6, NSUN6, SLC4A5, INO80C, GRIA4, EIPR1, PXN, FAM171A1, SUV39H2, MACROD1, IFTAP, TEC, PHYHIPL, PDCD11, SCN4A, ACTB, C10orf90, INCENP, TMC7, FBXW8, OSBPL1A, CCDC28A, TGIF1, UGGT1, ITSN1, NUDCD3, KSR2, TULP4, CACUL1, VSTM4, PPT1, CFAP58, NIPSNAP3B, CREB3L1, MCHR1, SPHKAP, TEX29, ARHGAP1, BICDL1, RGS10, GGT7, ARHGAP24, COIL, UNC119, SRRM4, CHRDL2, ITGA8, TBC1D1, KHDRBS3, UNC80, BCAS1, LHX4, FOLR1, LDLRAD4, OR10Q1, PAMR1, DGKD, TBC1D31, EPB41L4B, ASIC4, SQSTM1, SLC26A7, LAPTM4B, BABAM2, MYRFL, TRIP12, TAF15, CSTPP1, PLCG1, OTUB1, CST8, UBXN6, MADD, POMT2, TMEM198, TPCN2, GHITM, FRMPD2, CDH18, STN1, HSPA12A, SLC16A7, SUSD1, SLC19A3, EPS8, PEX16, RPLP0, VWC2, RHOG, REM1, CAMSAP2, PARP12, BTBD19, CLCA1, TNFRSF1B, UIMC1, KCNJ13, SNX31, EIF2B3, MPST, DCLRE1C, TAFA2, TFR2, PGAP2, ZNF521, PROX1, CAPN13, HSPB1, BAAT, IBSP, COLEC12, PLIN4, CSMD2, C1QTNF4, FBXO36, FDFT1, PCDHGC4, MGMT, TSPAN5, MED4, ASXL3, AUTS2, P3H1, GRTP1, KCNMA1, XYLT1, GPRIN2, LRP2BP, CCSAP, C2CD3, NT5C2, CD44, ITPRIP, BEST1, ROR2, P2RY2, CHRNA10, DTX2, MARCHF4, GABRA2, GLI2, TMEM242, ECT2L, NPC1L1, RGL1, HAND1, RBKS, MSC, PPP3CA, RUNX1T1, HSPA12B, CATSPER3, PSMC3, IRS1, PLXNA2, INPP5D, PDZRN3, TUBGCP3, PGBD5, MYBPC3, ADGRE1, POLD3, GALNT13, KIAA0586, TRIM67, ARMH1, NGEF, RELT, PDE4D, LYPLAL1, SLC15A1, MYL10, ARMH3, LMBR1L, NSUN5, CDK1, SFXN5, HUS1, ARAP2, YES1, ANO1, EPB41L3, AMBRA1, CYTH3, TMTC1, SLC39A8, ITM2C, RNF121, JAKMIP3, ITGA2, CFAP73, ANO4, C20orf96, CDH15, PPIE, NUP160, DTNA, PRSS56, LRP4, TMEM132D, THSD7A, SH3BP4, CAPN9, STK31, YWHAG, TRIM13, PYGM, MAPK8IP1, KCNIP4, URGCP, KIAA1217, CPLANE2, OSBPL3, FAM114A1, XKR6, DDAH1, CALHM3, DNER, SCD5, APOA4, TXK, HBB, FGF3, ZPBP, CCDC178, CDS1, MAPK8, ATE1, NECAB2, RAB4A, CLPB, KICS2, ESPNL, GLIPR1L1, CNTN6, EIF4E2, CLASP1, NRSN2, NMT2, FAM168A, FZR1, RFC1, C2orf72, SH3PXD2A, DBNDD2, PAQR5, NYAP2, CUX1, GSTO1, OTOGL, PPP1R35, GAS6, XRCC5, ZYG11B, SYT7, HDGFL2, SMC6, NEURL1, RXRA, DCK, NANS, FMNL2, DCAF17, PPCS, TFAP2D, QDPR, GSTO2, ROBO2, MYOF, COLEC11, ATRNL1, HPSE2, HTRA2, CCDC60, HSPA4, LATS2, GNA15, ADI1, INAVA, ASAP2, OVCH2, SYT1, THG1L, CACNA1S, DRD2, SYK, MOB3C, GAREM1, PHF21A, TEX30, GRK5, TUBB1, HERC2, GALNT2, MYL12A, ALX4, ADSL, TMEM156, CSNK1G2, GCN1
Column: pone.0263035.s001.xlsx-XP-EHH-gene_name

Genes (61): GJB4, CRY2, HDGFL2, NUDT15, KLHL30, COA3, ITIH1, PLAAT5, PCID2, XPA, ARHGAP1, PEX16, CCM2, NDUFS3, NR1H3, TRIM50, TLR1, COQ7, CALHM2, MYO1G, GRTP1, PIGS, ART1, CAMLG, AUP1, ITIH3, TRAPPC12, KNCN, SLC36A1, GDF10, GSTO2, PXN, CDC23, KCNJ13, ALKBH4, KCTD17, ODF2L, MAPK8IP1, DHRS7C, DPEP1, DDX54, TEX29, ATP4B, ATG13, ZNF691, RAG2, RASGRP2, ATP8B3, S1PR4, XPOT, CCDC142, CDH22, DYNLT4, BPIFB4, SZT2, HK3, PCDHGA3, OBSL1, PPT1, NUP98, ALMS1
Column: pone.0263035.s001.xlsx-XP-EHH-Unnamed_9

Genes (8): TLR6, DQX1, CALHM1, PLK3, FAM180B, ITIH3, PCDHGB1, WNK4
Column: pone.0263035.s001.xlsx-XP-EHH-Unnamed_10

Genes (263): RAB43, CDK10, S1PR5, TMEM74B, RUNX2, CIC, LRRC17, TSPO2, XRCC5, HGD, DUSP15, SRA1, RGR, MSRB1, NOTO, DNASE1, BCAM, TMEM150B, RAD9A, ABHD1, HADHB, NR2C2AP, PLSCR3, TAX1BP3, PDRG1, MRPL28, MDK, HHIPL2, PADI3, MCRIP2, POLR2C, ARAP3, PTX4, JCHAIN, TMEM205, SETDB1, PLEKHH3, TRAF3IP3, PALM3, FAM177A1, NDUFA13, DNAJB14, MRPL36, FBXL13, POLR2H, UBE2I, SERPINF1, HASPIN, GPN1, AGMAT, CIMIP2C, KCNK4, YTHDC1, PIGU, CATIP, ACOT13, PDPK1, FKBP9, LRFN4, MAPK8IP1, COL1A1, PTPN22, FBXO43, PAK2, APBB3, CYGB, CRBN, WNT2B, TMEM223, TCF25, CFAP96, KCNK16, LCORL, HAPLN4, YJU2B, THOC6, VPS9D1, IQCK, HMOX2, ACTRT3, DIMT1, USP37, KIN, FSD2, AGRN, SAMD11, CD302, ANGPT2, ZNF263, EPS15L1, NUP214, NCK1, PLPPR2, APPL1, RAB1B, RBM12, LRIT1, FXR2, MSL1, FNDC4, PIF1, RIC8A, TTC36, ZDHHC1, MISP3, RNF151, TMEM269, SLC17A2, RECQL, CLDN15, PYGL, HACD4, RAB8A, UBE4A, PCID2, PPP1R10, SNAP47, ADCK5, WDR24, SDR42E2, CPSF1, ATP13A2, SHKBP1, AP1G1, METRN, RIC1, TMEM278, CACNA1G, EVI5L, FILIP1L, METTL18, CST6, DENND4C, PCDHGA9, DDX56, TEDC2, P2RX1, CDC20, TCEA2, SLC66A2, CLSTN1, MATK, FAR2, SLCO1A2, TOMM34, STIP1, DRC12, ODF2L, YJEFN3, KCNAB2, IRAG2, ACVR2A, IFT38, DRC5, NIPSNAP2, RCCD1, SNX8, SPG7, ANKFY1, RIN1, UPF3A, MEIOB, UBE2G1, TMEM150A, WFIKKN1, STK16, C6orf62, CCDC124, DRAP1, ANKRD16, PAFAH1B3, P2RY12, SPATA2L, MRPL44, NMRAL1, MRPL20, TPP1, RABEP1, H1-4, PSMB3, POLR2K, MAP1LC3A, HAGHL, MPP4, JMJD8, GDF2, AP3S1, KIFAP3, ZNF646, NDUFA11, COG4, TYK2, SUPT20H, PRKCSH, ANKAR, SLC6A19, CLCA2, VPS13B, HSD11B1L, STKLD1, CDC123, CDKN2D, SRP72, ELP2, EMC4, COQ9, TSSK6, GPR149, ZNF382, TMED1, ADGRE5, NIT1, XPOT, DPEP1, FGL2, GAL3ST3, UBE2C, KHK, SLC20A2, RPGRIP1L, SNRNP25, ATAD3A, CHRD, PIGX, GGA3, RBM17, SPC25, PEX16, PARP9, ZBTB39, ANTXR2, KBTBD4, ADARB2, ADCY2, HS3ST6, DEAF1, HYKK, MIS18BP1, LRRC4, ARID3C, SNAI3, ALKBH7, NEIL1, INSYN2B, CAMSAP3, ZNF512B, BACE1, NME1, TMEM220, KLC2, VWA1, METTL13, E4F1, NRM, LRRC14B, RFC4, HIPK4, IFT74, BAIAP3, NFYA, DVL1, TEKT4, NCBP2AS2
Column: pone.0263035.s001.xlsx-ZHp-Unnamed_9

Genes (32): CBL, PFDN2, THPO, EMC6, CDHR1, ZNF668, SIRT3, CIC, PREB, STUB1, C6orf62, HMOX2, PGP, SERPINE2, SOX18, PCDHGC5, NUP85, JMJD8, DGKZ, C1orf74, RNPS1, SWSAP1, PLPPR2, TMEM179B, P2RY13, MSRB1, TSR3, NOC2L, GATAD2A, C1QTNF8, RAB1B, ANTKMT
Column: pone.0263035.s001.xlsx-ZHp-Unnamed_10

Genes (35): SERPINI1, PARP12, CRBN, HECW1, PPFIA2, ATG16L2, PHF21A, HTR4, CD44, YPEL2, GRIN3A, BLM, FNDC3B, FRMD4A, PTPRJ, GAB2, UBA6, MAPK8, ATG13, HBB, APBB1IP, DNAH9, FCHSD2, MAPRE2, GABBR2, PPFIBP2, GALNT10, ACSL1, ANTXR2, AMBRA1, SRGAP3, AIF1L, F10, GRTP1, RXRA
Column: pone.0263035.s002.xlsx-Common_genes-Gene_Blood_L
Caption: were limited to 35 genes that were used for further analysis (Fig 1D, and **S2 File**)  Common genes identified using statistical test integrated with DEGs.(XLSX)  Click here for additional data file

Paper: PMC9119490
